Paper: PMC4496691
Source: Rummagene, which extracts columns of genes from supplementary tables. Genes are given as human symbols even where the study used another organism, and not in the table's order.

Column: biomolecules-05-00679.pdf-0-Unnamed_0
Genes (7): DDIT3, GAPDH, HMOX1, HPRT1, HSPA5, IL6, XBP1
